Paper: PMC7500981
Gene lists read by software from the paper's tables and supplementary files (Rummagene). Names were converted to human gene symbols, whatever the organism studied; row order is not kept.

Column: v1.xml-Table_1-Symbol
Genes (10): GRM3 PTGES GRM7 TTK GRM5 CYP11B1 EGFR CYP8B1 CYP11B2 CYP1A2
